Paper: PMC7905317
Gene lists read by software from the paper's tables and supplementary files (Rummagene). Names were converted to human gene symbols, whatever the organism studied; row order is not kept.

Column: fgene-12-559998.nxml--Gene_ID; fgene-12-559998.nxml--Gene_name
Caption: al., 2016, cardiac tissue (Ware and Cook, 2017), and cancer (Felder et al., 2014; **Table 1**)  List of the top 5 longest protein-coding transcripts in the human genomeTTNMUC16SMAD2FLRT2GRIN2B
Genes (5): FLRT2, GRIN2B, MUC16, SMAD2, TTN
